Paper: PMC3633049
Gene lists read by software from the paper's tables and supplementary files (Rummagene). Names were converted to human gene symbols, whatever the organism studied; row order is not kept.

Column: 1471-2105-14-S7-S8.nxml--mRNAs
Genes (9): SOCS1, NLK, GATA6, ESR1, CDX2, BCL2L11, PLAG1, PRMT5, ATXN1
